Source: Rummagene, which extracts columns of genes from supplementary tables. Genes are given as human symbols even where the study used another organism, and not in the table's order.

Genes (35): MANBA, BEND4, LAMB2, CACNA2D1, PEBP1, RAD51, MPL, KDM4A, CIMIP7, CDC20, USP19, SEMA6D, IHO1, SORCS3, CHRM2, CUBN, FOXP2, INKA1, PTPRF, NRCAM, TIE1, VSIG10, SLC30A9, FEZF1, USP4, C1orf210, C3orf62, DUSP6, PTPN1, ST3GAL3, SELENOH, KLHDC8B, CCDC71, ELOVL1, BSN
Column: EMS178360-supplement-Supplementary_Material.pdf-37-Gene_symbol; EMS178360-supplement-Supplementary_Material.pdf-39-Gene_symbol
Caption: syndrome PGSs; and Mood-Psychotic (MP), which reflected loading of BIP, MDD and SCZ PGSs (**Supplementary Table 1**)

Genes (36): LAMB2, BEND4, USP19, CUBN, CIMIP7, MANBA, IHO1, CDC20, INKA1, SLC30A9, PTPN1, DUSP6, BSN, NRCAM, KLHDC8B, CCDC71, CACNA2D1, QARS1, MPL, RAD51, PEBP1, KDM4A, FOXP2, C3orf62, USP4, FEZF1, SORCS3, TIE1, CHRM2, ST3GAL3, SEMA6D, ELOVL1, PTPRF, VSIG10, C1orf210, SELENOH
Column: EMS178360-supplement-Supplementary_Material.pdf-37-Ensembl_ID
Caption: syndrome PGSs; and Mood-Psychotic (MP), which reflected loading of BIP, MDD and SCZ PGSs (**Supplementary Table 1**)

Genes (27): BTBD18, RHOA, AMT, GCHFR, RMDN3, TRAPPC3, TCTA, MACO1, RSRP1, CDHR4, MED8, ESR2, TMEM50A, RHCE, SZT2, OLFM4, CTNND1, RBPJ, ASTN2, FBXL17, UBA7, MED19, MAP7D1, WDR11, FOXP1, NICN1, TMX2
Column: EMS178360-supplement-Supplementary_Material.pdf-38-PCLO; EMS178360-supplement-Supplementary_Material.pdf-38-ENSG00000186472; EMS178360-supplement-Supplementary_Material.pdf-40-PCLO
Caption: syndrome PGSs; and Mood-Psychotic (MP), which reflected loading of BIP, MDD and SCZ PGSs (**Supplementary Table 1**)

Paper: PMC7614744
